Gene lists read by software from the paper's tables and supplementary files (Rummagene). Names were converted to human gene symbols, whatever the organism studied; row order is not kept.

Genes (23): RFWD3, SLC5A7, ADIPOR2, TMC2, CD9, UBR5, RAB3GAP1, ATP5F1C, ARSG, FREM1, ADCY1, TMEM107, LIN7C, NETO1, DUSP15, ADAMTS20, DIP2B, UBE3A, TMEM87B, PSIP1, TEP1, SC5D, NRDC
Column: NIHMS1537448-supplement-SI_dataset_2.xlsx-SI_Dataset_S2_MAGMA-neural-gene-Unnamed_357
Caption: of 698 manually curated gene sets with a neural theme (subdivided into eight categories) (**Supplementary Dataset 2**)

Genes (24): MAMDC4, NRL, POMK, HRH3, KCNV1, HAUS6, SHANK2, MINDY2, DYNC1LI2, FUZ, CUX2, BMPER, SLX4, RNASE6, SLC6A1, RGS10, DKK1, TAF3, SLC24A4, UCP2, GAPDH, UCHL5, CCL2, RMI1
Column: NIHMS1537448-supplement-SI_dataset_2.xlsx-SI_Dataset_S2_MAGMA-neural-gene-Unnamed_358
Caption: of 698 manually curated gene sets with a neural theme (subdivided into eight categories) (**Supplementary Dataset 2**)

Genes (23): CSMD3, ALDH16A1, MGLL, HSD17B7, WDR6, ACIN1, CBX2, SLC25A4, SCUBE1, NRTN, CFAP251, PPP1R9B, SGSH, RGS6, MLKL, KDM6A, RIMS1, ARID5B, IFFO1, SLC6A8, SUMF1, DLG5, USH1G
Column: NIHMS1537448-supplement-SI_dataset_2.xlsx-SI_Dataset_S2_MAGMA-neural-gene-Unnamed_359
Caption: of 698 manually curated gene sets with a neural theme (subdivided into eight categories) (**Supplementary Dataset 2**)

Genes (24): IL34, COL12A1, SH3BP2, POLR3A, SLC7A8, ACSS1, VEGFA, LLPH, SH3PXD2B, PLEC, NTF3, PTPN23, BAALC, ITGA11, ZNRF3, RGS7, PWWP3B, ATAD1, UNC13A, LENG1, NCOA6, DYNC2LI1, SLC6A9, DISP1
Column: NIHMS1537448-supplement-SI_dataset_2.xlsx-SI_Dataset_S2_MAGMA-neural-gene-Unnamed_360
Caption: of 698 manually curated gene sets with a neural theme (subdivided into eight categories) (**Supplementary Dataset 2**)

Genes (23): DIRAS2, COL27A1, MAPK8IP3, RSPO2, SUFU, RMND5A, NGDN, FBXL20, EIF4H, SHH, DGAT2, ENPP2, TMBIM4, OTOS, ZMIZ1, ANKRD26, NTF4, MYCBP2, TMEM107, NR2E3, UBQLN2, PTK2B, SLC8A1
Column: NIHMS1537448-supplement-SI_dataset_2.xlsx-SI_Dataset_S2_MAGMA-neural-gene-Unnamed_361
Caption: of 698 manually curated gene sets with a neural theme (subdivided into eight categories) (**Supplementary Dataset 2**)

Genes (23): G3BP2, NIPAL3, ZER1, CLIP2, ARHGEF9, NKD1, TMBIM4, GATA3, SMARCA5, RAB23, DPYSL5, KDM2B, CARMIL3, PPP1R15B, SHOX2, NTRK1, DYNLRB2, RNF17, ZNF423, SLITRK5, UNC13A, SHANK3, ATXN1L
Column: NIHMS1537448-supplement-SI_dataset_2.xlsx-SI_Dataset_S2_MAGMA-neural-gene-Unnamed_362
Caption: of 698 manually curated gene sets with a neural theme (subdivided into eight categories) (**Supplementary Dataset 2**)

Genes (23): PLCB1, SIM2, ZNF423, DISP1, CPNE6, NTRK2, DNER, SMURF1, WNT1, GALP, ZIC5, PGM2L1, KIF1B, GDF6, VAPB, ZCCHC24, NINJ2, CUL3, DPM1, TAMALIN, RTEL1, RHBDL3, BRINP2
Column: NIHMS1537448-supplement-SI_dataset_2.xlsx-SI_Dataset_S2_MAGMA-neural-gene-Unnamed_363
Caption: of 698 manually curated gene sets with a neural theme (subdivided into eight categories) (**Supplementary Dataset 2**)

Genes (21): SIX1, RNF31, ZIC5, OLIG3, PYGO2, CUL5, NTRK3, FOXP2, XRCC2, PPP1CA, TLK1, SNN, ARC, NEDD4L, MAT1A, FGFRL1, UCN2, LRRC23, CUL9, HEPACAM, MAPK8IP3
Column: NIHMS1537448-supplement-SI_dataset_2.xlsx-SI_Dataset_S2_MAGMA-neural-gene-Unnamed_364
Caption: of 698 manually curated gene sets with a neural theme (subdivided into eight categories) (**Supplementary Dataset 2**)

Genes (22): XRCC4, SYNE1, PRXL2A, RPA1, GTF3C2, VPS13A, NGB, CYCS, ENO2, ROR2, TRO, ZFP69, GPI, PPP1R1B, ARX, STX1B, PKDCC, SLC39A13, SIX3, WNT3A, WWC1, SNRK
Column: NIHMS1537448-supplement-SI_dataset_2.xlsx-SI_Dataset_S2_MAGMA-neural-gene-Unnamed_365
Caption: of 698 manually curated gene sets with a neural theme (subdivided into eight categories) (**Supplementary Dataset 2**)

Genes (23): BTBD9, TSPAN14, CRTC1, SKI, ATG2B, DLL4, SP1, RPGRIP1L, HYDIN, PFKL, FOXP4, ZNRF3, PKDCC, AMER2, ZDHHC17, YWHAE, PLCB1, MEGF11, NR4A2, TSPAN8, FOXP2, GMPR2, FBXO45
Column: NIHMS1537448-supplement-SI_dataset_2.xlsx-SI_Dataset_S2_MAGMA-neural-gene-Unnamed_366
Caption: of 698 manually curated gene sets with a neural theme (subdivided into eight categories) (**Supplementary Dataset 2**)

Genes (23): PIP5K1C, PCDHGC3, EVC2, SIK3, DAGLB, RAB21, SOHLH1, DHRS1, RPP30, OAT, ZIC2, SPHK2, RNF111, SLC4A2, SWAP70, SH2D4B, TRIM71, AGTPBP1, LYPD1, TINF2, ARHGEF26, SLC25A25, CPNE5
Column: NIHMS1537448-supplement-SI_dataset_2.xlsx-SI_Dataset_S2_MAGMA-neural-gene-Unnamed_367
Caption: of 698 manually curated gene sets with a neural theme (subdivided into eight categories) (**Supplementary Dataset 2**)

Genes (23): NOP9, SPOCK2, TRPM6, ZIC3, NRG3, KCNH3, CUX2, ITGA5, PIP5K1C, GRIN3A, RPS6KL1, MGST1, CACNA2D1, CAPN15, C1QL3, TBC1D15, RAPGEF1, OPA1, SLC8A1, CPT1C, AMER1, FERD3L, AHI1
Column: NIHMS1537448-supplement-SI_dataset_2.xlsx-SI_Dataset_S2_MAGMA-neural-gene-Unnamed_368
Caption: of 698 manually curated gene sets with a neural theme (subdivided into eight categories) (**Supplementary Dataset 2**)

Genes (23): SLC17A8, GSC, CNBP, SPTY2D1, CLSTN3, LARP4B, SEZ6, KCNC2, SNAI2, MAPK8IP2, KICS2, TRIP12, SEMA6A, BCOR, RAD9B, CEP164, OPHN1, SIRT1, RPGRIP1L, RSPH1, DMBX1, WASF1, ADCY4
Column: NIHMS1537448-supplement-SI_dataset_2.xlsx-SI_Dataset_S2_MAGMA-neural-gene-Unnamed_369
Caption: of 698 manually curated gene sets with a neural theme (subdivided into eight categories) (**Supplementary Dataset 2**)

Genes (23): ZDHHC17, PTPN3, SMARCA1, SRC, OTC, RAC1, RAVER1, MKS1, UBR3, RTKN2, TOM1L2, STRN4, SLC30A3, RIPK3, CMTM5, CES3, NTSR2, MESP2, GHITM, TBR1, CHDH, GLIPR1, CALHM1
Column: NIHMS1537448-supplement-SI_dataset_2.xlsx-SI_Dataset_S2_MAGMA-neural-gene-Unnamed_370
Caption: of 698 manually curated gene sets with a neural theme (subdivided into eight categories) (**Supplementary Dataset 2**)

Genes (22): SEMA4C, DPYD, KRR1, FSTL5, SUZ12, MDGA1, NFATC4, FREM1, ZDHHC15, SMO, GSC, PUM2, GPR15LG, SYT2, GALNT18, RWDD3, CLCF1, SRSF6, MAP3K12, CLDN11, SVOP, BACE1
Column: NIHMS1537448-supplement-SI_dataset_2.xlsx-SI_Dataset_S2_MAGMA-neural-gene-Unnamed_371
Caption: of 698 manually curated gene sets with a neural theme (subdivided into eight categories) (**Supplementary Dataset 2**)

Genes (22): BMPER, HSPB1, NPAS4, SLC30A7, OTX2, AFF4, STRN3, ARL13B, SCRIB, CDHR1, ITGA7, ULK4, DPPA3, LRP8, EML6, LRTM2, FKBP8, SSBP3, SOS1, RYR2, TAAR1, SLC24A2
Column: NIHMS1537448-supplement-SI_dataset_2.xlsx-SI_Dataset_S2_MAGMA-neural-gene-Unnamed_372
Caption: of 698 manually curated gene sets with a neural theme (subdivided into eight categories) (**Supplementary Dataset 2**)

Genes (22): KAT6B, KANSL1, SUMF1, STXBP5, SOX2, SACS, OTOGL, SCN3B, ZC3H7B, POU2F3, PSMG4, BACC1, HIPK1, TUBA1A, CAND1, P2RY2, SERTM1, RGR, CCDC40, SLITRK5, SSX2IP, HECTD1
Column: NIHMS1537448-supplement-SI_dataset_2.xlsx-SI_Dataset_S2_MAGMA-neural-gene-Unnamed_373
Caption: of 698 manually curated gene sets with a neural theme (subdivided into eight categories) (**Supplementary Dataset 2**)

Genes (23): SOX3, CCSER2, FEZF2, ERC2, PAFAH1B1, UNC5B, SSBP3, SUMF1, NETO1, UBE3C, PAX8, ST13, WNK1, BRMS1L, EPRS1, FCRL6, ASXL1, SH3PXD2B, PHOSPHO1, DCBLD1, ACOT11, SLC32A1, SCHIP1
Column: NIHMS1537448-supplement-SI_dataset_2.xlsx-SI_Dataset_S2_MAGMA-neural-gene-Unnamed_374
Caption: of 698 manually curated gene sets with a neural theme (subdivided into eight categories) (**Supplementary Dataset 2**)

Genes (23): SOX5, TAMALIN, IFT57, PRKN, POLL, GIGYF2, GABBR2, PNN, NBEA, DLL1, FFAR4, TMEM130, TBC1D32, GRID1, BBS12, CXCR4, MR1, ST3GAL3, SDCCAG8, PLXNB2, FOXO3, A2ML1, RSPO2
Column: NIHMS1537448-supplement-SI_dataset_2.xlsx-SI_Dataset_S2_MAGMA-neural-gene-Unnamed_375
Caption: of 698 manually curated gene sets with a neural theme (subdivided into eight categories) (**Supplementary Dataset 2**)

Genes (23): AK1, PTPRF, CACNG2, PFKM, SEPSECS, ATXN1L, WAPL, SPRED1, GPSM1, PRIMA1, BAG6, SP8, RPL36AL, RALGDS, GSX2, KCNK18, PHC1, FIGN, CADM1, ST6GAL2, PAX2, FGF22, SOX9
Column: NIHMS1537448-supplement-SI_dataset_2.xlsx-SI_Dataset_S2_MAGMA-neural-gene-Unnamed_376
Caption: of 698 manually curated gene sets with a neural theme (subdivided into eight categories) (**Supplementary Dataset 2**)

Genes (23): FBXW7, PTPRG, PINK1, B3GAT1, STK35, SNRPF, GDF6, ADAM22, OPN4, TRIM9, ABCA12, SERPINF1, NPAS4, KY, PEA15, EPM2A, TTLL11, PAX6, CYS1, FERD3L, FKBP8, SOX11, ELFN2
Column: NIHMS1537448-supplement-SI_dataset_2.xlsx-SI_Dataset_S2_MAGMA-neural-gene-Unnamed_377
Caption: of 698 manually curated gene sets with a neural theme (subdivided into eight categories) (**Supplementary Dataset 2**)

Genes (22): PCMT1, MNS1, RAB6B, AGRN, PSMC6, MAP1A, CERS3, PTPRQ, FZD3, SP3, GPRIN1, CCDC38, FGF21, NIPBL, RYR3, IPMK, CASK, PRR5L, STK38, LDB3, SERPINI1, CACNG4
Column: NIHMS1537448-supplement-SI_dataset_2.xlsx-SI_Dataset_S2_MAGMA-neural-gene-Unnamed_378
Caption: of 698 manually curated gene sets with a neural theme (subdivided into eight categories) (**Supplementary Dataset 2**)

Genes (22): NAT16, SESN1, NR4A3, DISC1, STYX, HAL, PTF1A, SESN2, ULK2, BSCL2, SUPT20H, PRDX2, DPCD, RIF1, RFX6, C8orf34, PDCD1, SLC26A5, SPI1, STK40, BMPR1A, GRID2IP
Column: NIHMS1537448-supplement-SI_dataset_2.xlsx-SI_Dataset_S2_MAGMA-neural-gene-Unnamed_379
Caption: of 698 manually curated gene sets with a neural theme (subdivided into eight categories) (**Supplementary Dataset 2**)

Genes (21): SLC10A2, FERMT2, PCLO, ADGRA2, PDE6A, ZNF565, NCKAP1, KIF27, SYNGR3, CIDEB, STRN, SPTAN1, DPH3, RBFOX3, LCLAT1, LHX3, DIP2C, EIF2AK4, FEZF1, SNCG, SH3PXD2A
Column: NIHMS1537448-supplement-SI_dataset_2.xlsx-SI_Dataset_S2_MAGMA-neural-gene-Unnamed_380
Caption: of 698 manually curated gene sets with a neural theme (subdivided into eight categories) (**Supplementary Dataset 2**)

Genes (21): TTYH1, PDE6C, SALL3, PSAP, TSKU, SAMD4A, SPTBN1, MAST4, COL4A1, TRIB2, SH3RF3, STXBP5L, STAM, CRB2, UNC13C, ADIRF, PIRT, HDGFL2, HSPA6, BSX, POMGNT1
Column: NIHMS1537448-supplement-SI_dataset_2.xlsx-SI_Dataset_S2_MAGMA-neural-gene-Unnamed_381
Caption: of 698 manually curated gene sets with a neural theme (subdivided into eight categories) (**Supplementary Dataset 2**)

Genes (21): ATP11A, FREM2, PGAM1, AMBRA1, PTPRJ, TMEM145, DISC1, SYNGR1, NAA30, IFT74, STYX, SRC, GLUD1, PDE6G, SKOR2, ALX1, SHANK1, MUC2, SS18L1, GIT1, HELT
Column: NIHMS1537448-supplement-SI_dataset_2.xlsx-SI_Dataset_S2_MAGMA-neural-gene-Unnamed_382
Caption: of 698 manually curated gene sets with a neural theme (subdivided into eight categories) (**Supplementary Dataset 2**)

Genes (21): SV2A, CTNND1, DAPK1, PDE6B, CNTNAP2, SLC39A4, ATCAY, CASP12, EIF2AK4, MSGN1, IFT88, TMOD2, C5AR2, F10, TRIM59, ARID4A, SHISA4, CYP17A1, DUOXA1, ST14, MINPP1
Column: NIHMS1537448-supplement-SI_dataset_2.xlsx-SI_Dataset_S2_MAGMA-neural-gene-Unnamed_383
Caption: of 698 manually curated gene sets with a neural theme (subdivided into eight categories) (**Supplementary Dataset 2**)

Genes (19): LMTK3, CISD2, NOTO, ALDOA, PROZ, MUC4, SLITRK5, SHISA9, DLL1, SYN2, KLK6, ZDHHC8, KIAA0586, STK11, ENPP2, ST8SIA2, DUOXA2, CHD7, PAPSS2
Column: NIHMS1537448-supplement-SI_dataset_2.xlsx-SI_Dataset_S2_MAGMA-neural-gene-Unnamed_384
Caption: of 698 manually curated gene sets with a neural theme (subdivided into eight categories) (**Supplementary Dataset 2**)

Genes (19): DACT1, RPRD2, EVX2, VAC14, MGAT5B, TRIB2, SLC26A4, MKKS, SUPV3L1, MBOAT4, TMEM255B, NXF3, ZBTB20, MAP6, N4BP2, ATAD1, KCNIP3, SYNDIG1, SIRPB1
Column: NIHMS1537448-supplement-SI_dataset_2.xlsx-SI_Dataset_S2_MAGMA-neural-gene-Unnamed_385
Caption: of 698 manually curated gene sets with a neural theme (subdivided into eight categories) (**Supplementary Dataset 2**)

Genes (19): HSPA4, CCDC160, DAAM1, SERPINF1, AXIN1, MYH9, IFT172, ALDH1L2, GAS6, CCDC88A, SH3KBP1, CASKIN1, SNAP25, SIRPB2, SYNJ1, TBXT, SKOR2, RNLS, CALY
Column: NIHMS1537448-supplement-SI_dataset_2.xlsx-SI_Dataset_S2_MAGMA-neural-gene-Unnamed_386
Caption: of 698 manually curated gene sets with a neural theme (subdivided into eight categories) (**Supplementary Dataset 2**)

Genes (17): HHAT, LRRC7, MAP3K7, FZD9, KCNJ4, PEX13, PPM1A, PHGDH, ATP6V1A, AGK, SHANK1, TAF7L, TLX3, SIRPD, LIPJ, PTPRM, RASA3
Column: NIHMS1537448-supplement-SI_dataset_2.xlsx-SI_Dataset_S2_MAGMA-neural-gene-Unnamed_387
Caption: of 698 manually curated gene sets with a neural theme (subdivided into eight categories) (**Supplementary Dataset 2**)

Genes (17): EP300, CAPN5, GFOD1, LHX6, GNPAT, NUP133, LIPF, TBC1D1, PFDN5, SOCS7, KCNH5, CDC16, SIRPG, ARHGAP30, TBX1, GAL, FAM107A
Column: NIHMS1537448-supplement-SI_dataset_2.xlsx-SI_Dataset_S2_MAGMA-neural-gene-Unnamed_388
Caption: of 698 manually curated gene sets with a neural theme (subdivided into eight categories) (**Supplementary Dataset 2**)

Genes (17): ATRN, ZBTB25, UPF3A, APBA1, TBX2, SLC17A5, EPB41, NOX3, LTBP1, LIPK, SLC14A2, CDK5RAP2, MOBP, NRN1, ATP8B1, ALDH5A1, TBC1D12
Column: NIHMS1537448-supplement-SI_dataset_2.xlsx-SI_Dataset_S2_MAGMA-neural-gene-Unnamed_389
Caption: of 698 manually curated gene sets with a neural theme (subdivided into eight categories) (**Supplementary Dataset 2**)

Genes (16): DACT1, B9D1, TBX15, PFN2, ARHGAP21, TUBA3C, PHYHIP, SLC16A7, ATP6V0A4, TPST2, LIPN, SYMPK, IFT122, DCAF5, UGT2B10, PSAPL1
Column: NIHMS1537448-supplement-SI_dataset_2.xlsx-SI_Dataset_S2_MAGMA-neural-gene-Unnamed_390
Caption: of 698 manually curated gene sets with a neural theme (subdivided into eight categories) (**Supplementary Dataset 2**)

Genes (16): ZNF335, SYNJ1, ABCB1, SEMA7A, EXD2, CHRM1, INTU, CEP170, FZR1, PDCD11, DERL2, SLC32A1, TPTE2, HDAC8, ACTA2, TBX3
Column: NIHMS1537448-supplement-SI_dataset_2.xlsx-SI_Dataset_S2_MAGMA-neural-gene-Unnamed_391
Caption: of 698 manually curated gene sets with a neural theme (subdivided into eight categories) (**Supplementary Dataset 2**)

Genes (17): PHYH, PRLH, HNRNPUL1, CADPS, TCF4, GALNT16, DISC1, PARD3, FSTL5, SLC37A1, TCF7L2, ELP1, CH25H, VPS54, CFAP65, TUBB3, MPHOSPH8
Column: NIHMS1537448-supplement-SI_dataset_2.xlsx-SI_Dataset_S2_MAGMA-neural-gene-Unnamed_392
Caption: of 698 manually curated gene sets with a neural theme (subdivided into eight categories) (**Supplementary Dataset 2**)

Genes (17): USP24, INPP5E, CNTN6, GPRC5B, NLGN3, ZMYM5, TEAD1, SLC45A1, CYB5R4, LMO4, KMT2C, PITPNA, SAMTOR, SUSD6, IFIT2, ENHO, ZEB1
Column: NIHMS1537448-supplement-SI_dataset_2.xlsx-SI_Dataset_S2_MAGMA-neural-gene-Unnamed_393
Caption: of 698 manually curated gene sets with a neural theme (subdivided into eight categories) (**Supplementary Dataset 2**)

Genes (17): PITX2, NAP1L2, IFIT3, AP3B1, GRM5, RGMA, PSEN1, DGCR8, PHF21A, TCF15, MAOB, ZFHX2, BHLHE22, SLC4A10, CRYL1, TECPR2, ALMS1
Column: NIHMS1537448-supplement-SI_dataset_2.xlsx-SI_Dataset_S2_MAGMA-neural-gene-Unnamed_394
Caption: of 698 manually curated gene sets with a neural theme (subdivided into eight categories) (**Supplementary Dataset 2**)

Genes (17): TRIB2, TFAP2A, TCOF1, SLC27A4, SLC25A12, GNB1L, CTNNBIP1, PPME1, KLF12, MIDEAS, PITX3, SGCG, SIPA1L3, NTSR2, SLCO4C1, IFIT1B, OR11L1
Column: NIHMS1537448-supplement-SI_dataset_2.xlsx-SI_Dataset_S2_MAGMA-neural-gene-Unnamed_395
Caption: of 698 manually curated gene sets with a neural theme (subdivided into eight categories) (**Supplementary Dataset 2**)

Genes (17): RAB1A, CC2D1A, IFIT1, PROS1, TWSG1, KLF7, AREL1, HTATSF1, VXN, HDAC5, GHRL, NME7, SLCO6A1, THRB, PLAUR, TDG, SACS
Column: NIHMS1537448-supplement-SI_dataset_2.xlsx-SI_Dataset_S2_MAGMA-neural-gene-Unnamed_396
Caption: of 698 manually curated gene sets with a neural theme (subdivided into eight categories) (**Supplementary Dataset 2**)

Genes (17): TNFRSF19, DLST, SLFN5, NUMB, TFAP2A, TJP1, IL1RAPL1, CHRNA9, CERS2, SLC25A18, PANK1, IFIT5, SALL4, TSC2, PLEC, ADCY5, ERBB2
Column: NIHMS1537448-supplement-SI_dataset_2.xlsx-SI_Dataset_S2_MAGMA-neural-gene-Unnamed_397
Caption: of 698 manually curated gene sets with a neural theme (subdivided into eight categories) (**Supplementary Dataset 2**)

Genes (17): FXYD4, RNF38, AARS1, TMED5, P2RY12, IRS2, ATP12A, PLP1, SLC16A12, VANGL2, RPS6KL1, CKB, TFPI, SLC2A8, RGS12, SLTM, PPP1R9A
Column: NIHMS1537448-supplement-SI_dataset_2.xlsx-SI_Dataset_S2_MAGMA-neural-gene-Unnamed_398
Caption: of 698 manually curated gene sets with a neural theme (subdivided into eight categories) (**Supplementary Dataset 2**)

Genes (17): SMARCC2, PLXNA2, TGFB1, PANK1, SOCS7, HSPH1, MIB1, SLC4A4, INCENP, TMEM132B, ERRFI1, EXOC4, DRD5, TMED10, GABRQ, BCORL1, B4GALT2
Column: NIHMS1537448-supplement-SI_dataset_2.xlsx-SI_Dataset_S2_MAGMA-neural-gene-Unnamed_399
Caption: of 698 manually curated gene sets with a neural theme (subdivided into eight categories) (**Supplementary Dataset 2**)

Genes (17): PBX1, SMOC1, B3GLCT, TGFB2, MAGEL2, CC2D2A, ABI2, NAPA, PMP22, LINGO1, TMEM170B, HTR7, SLC7A10, CKAP5, CDON, ERG28, ADAMTS7
Column: NIHMS1537448-supplement-SI_dataset_2.xlsx-SI_Dataset_S2_MAGMA-neural-gene-Unnamed_400
Caption: of 698 manually curated gene sets with a neural theme (subdivided into eight categories) (**Supplementary Dataset 2**)

Genes (17): FREM2, PPP1R3C, SHROOM3, IFT43, TMEM184A, SMYD4, MYH14, PEX11B, STK10, FEZF2, CTNND2, NCKAP1, PDE11A, TGFB3, DPYSL5, POLB, JMJD1C
Column: NIHMS1537448-supplement-SI_dataset_2.xlsx-SI_Dataset_S2_MAGMA-neural-gene-Unnamed_401
Caption: of 698 manually curated gene sets with a neural theme (subdivided into eight categories) (**Supplementary Dataset 2**)

Genes (17): ZNF33A, WDR19, SHANK1, TNKS2, POLG, TTC28, TMEM229B, FAM20C, FRMPD4, STOML3, PDE2A, HESX1, TASP1, AP3D1, SNAP91, TGFB3, TGIF1
Column: NIHMS1537448-supplement-SI_dataset_2.xlsx-SI_Dataset_S2_MAGMA-neural-gene-Unnamed_402
Caption: of 698 manually curated gene sets with a neural theme (subdivided into eight categories) (**Supplementary Dataset 2**)

Genes (16): GAL, DSCAM, CPEB3, PNRC2, MTRF1, THRA, TMEM33, SLC17A7, RPL8, SLC13A1, GRHL3, POU1F1, GPR37L1, ANGEL1, NRP2, CHD1
Column: NIHMS1537448-supplement-SI_dataset_2.xlsx-SI_Dataset_S2_MAGMA-neural-gene-Unnamed_403
Caption: of 698 manually curated gene sets with a neural theme (subdivided into eight categories) (**Supplementary Dataset 2**)

Genes (17): HIF1AN, TM4SF19, SNX19, RAB6A, LRRC74A, PTBP2, APH1A, IDE, NAA16, NSG2, THRB, NRP1, SLC17A6, TLCD4, TGM2, TULP4, POU3F2
Column: NIHMS1537448-supplement-SI_dataset_2.xlsx-SI_Dataset_S2_MAGMA-neural-gene-Unnamed_404
Caption: of 698 manually curated gene sets with a neural theme (subdivided into eight categories) (**Supplementary Dataset 2**)

Genes (17): NEUROD4, LMTK3, TMX1, TNF, SNX8, POU4F2, SYNGAP1, TMEM63C, KIF11, FRMPD2, ACOT13, LEF1, CHD2, FN1, TNIK, EPSTI1, GJD2
Column: NIHMS1537448-supplement-SI_dataset_2.xlsx-SI_Dataset_S2_MAGMA-neural-gene-Unnamed_405
Caption: of 698 manually curated gene sets with a neural theme (subdivided into eight categories) (**Supplementary Dataset 2**)

Genes (17): SLC2A9, WDR7, TNRC6B, OVOL2, CDK5R1, DSCAML1, UCHL5, AMPH, PDE4DIP, VIPAS39, CHD3, POU4F3, DNAJC15, SORCS3, DLGAP1, TP53BP2, HHEX
Column: NIHMS1537448-supplement-SI_dataset_2.xlsx-SI_Dataset_S2_MAGMA-neural-gene-Unnamed_406
Caption: of 698 manually curated gene sets with a neural theme (subdivided into eight categories) (**Supplementary Dataset 2**)

Genes (17): LRRC7, JPH1, SPAG9, PPT1, CD72, HSD17B7, ACTR1B, SCRT1, DLGAP2, TP73, TOR1B, ENOX1, CRYBG3, WASF1, AHSA1, SLC25A19, EXOC6
Column: NIHMS1537448-supplement-SI_dataset_2.xlsx-SI_Dataset_S2_MAGMA-neural-gene-Unnamed_407
Caption: of 698 manually curated gene sets with a neural theme (subdivided into eight categories) (**Supplementary Dataset 2**)

Genes (17): CYCS, STAT2, YWHAB, KALRN, NMUR2, KIF17, TRAF6, TPCN1, MTMR4, SPATA19, CYP26A1, PROK2, PRKAB1, SUCLA2, GRIK1, GPR65, CELSR3
Column: NIHMS1537448-supplement-SI_dataset_2.xlsx-SI_Dataset_S2_MAGMA-neural-gene-Unnamed_408
Caption: of 698 manually curated gene sets with a neural theme (subdivided into eight categories) (**Supplementary Dataset 2**)

Genes (16): SLC17A7, RCBTB2, PPP2R1A, NCAPD2, MYOF, HYDIN, NPTX1, PRKCQ, SND1, STEEP1, TRAM2, MEIS2, DLGAP3, HAP1, KIF14, SPHKAP
Column: NIHMS1537448-supplement-SI_dataset_2.xlsx-SI_Dataset_S2_MAGMA-neural-gene-Unnamed_409
Caption: of 698 manually curated gene sets with a neural theme (subdivided into eight categories) (**Supplementary Dataset 2**)

Genes (17): RASGRP1, TRPS1, CHD7, PDSS2, TGM6, HSPD1, HIVEP1, PRNP, NDE1, TRPC3, SPR, TPPP, NEUROG2, FNDC3A, FFAR4, CACNG8, TBX19
Column: NIHMS1537448-supplement-SI_dataset_2.xlsx-SI_Dataset_S2_MAGMA-neural-gene-Unnamed_410
Caption: of 698 manually curated gene sets with a neural theme (subdivided into eight categories) (**Supplementary Dataset 2**)

Genes (17): EIF2AK4, ADGRL3, CRTAC1, SRCAP, PROX1, CDK5R2, ULK4, TTN, NPAS3, USP14, PITPNM1, RBP4, TSNAX, CLTRN, SRPK2, SLC5A7, MLNR
Column: NIHMS1537448-supplement-SI_dataset_2.xlsx-SI_Dataset_S2_MAGMA-neural-gene-Unnamed_411
Caption: of 698 manually curated gene sets with a neural theme (subdivided into eight categories) (**Supplementary Dataset 2**)

Genes (17): PDE6C, SRR, TSPAN33, BUB1B, LATS1, FOXP1, UNC79, LHX5, PRPH, FEZF2, STON1, DCLK1, KIFC2, TULP3, CDADC1, NEUROD2, SYNGAP1
Column: NIHMS1537448-supplement-SI_dataset_2.xlsx-SI_Dataset_S2_MAGMA-neural-gene-Unnamed_412
Caption: of 698 manually curated gene sets with a neural theme (subdivided into eight categories) (**Supplementary Dataset 2**)

Genes (16): MLST8, STON1-GTF2A1L, CRTAC1, DSCAM, TSHZ1, BCAN, PIK3C2B, CAB39L, TRAPPC3, PRX, RELN, HIRA, CHD8, TTC28, DCLK1, PLCE1
Column: NIHMS1537448-supplement-SI_dataset_2.xlsx-SI_Dataset_S2_MAGMA-neural-gene-Unnamed_413
Caption: of 698 manually curated gene sets with a neural theme (subdivided into eight categories) (**Supplementary Dataset 2**)

Genes (17): RAB1B, DCST1, PLXNA3, ELMO2, CPEB1, CYP4Z1, SETDB2, SMURF2, TTC9, NEUROD4, PAK6, STOX1, LGI1, PSAP, TWIST1, ENC1, NOC3L
Column: NIHMS1537448-supplement-SI_dataset_2.xlsx-SI_Dataset_S2_MAGMA-neural-gene-Unnamed_414
Caption: of 698 manually curated gene sets with a neural theme (subdivided into eight categories) (**Supplementary Dataset 2**)

Genes (17): POMGNT1, PHF11, TULP4, PSEN1, CCDC9B, DLG5, DPYSL2, KIF3C, TYRP1, FRMD5, TBC1D12, PINK1, TRPV4, DAB2, SUN5, MARCKSL1, XPO7
Column: NIHMS1537448-supplement-SI_dataset_2.xlsx-SI_Dataset_S2_MAGMA-neural-gene-Unnamed_415
Caption: of 698 manually curated gene sets with a neural theme (subdivided into eight categories) (**Supplementary Dataset 2**)

Genes (17): HELLS, RCBTB1, NOG, LYNX1, AMBRA1, PTCH1, SYN3, SUMO1, PHACTR4, UBE2G1, GYPE, CIDEC, DISP2, EP400, KLHL20, AQP4, NEGR1
Column: NIHMS1537448-supplement-SI_dataset_2.xlsx-SI_Dataset_S2_MAGMA-neural-gene-Unnamed_416
Caption: of 698 manually curated gene sets with a neural theme (subdivided into eight categories) (**Supplementary Dataset 2**)

Genes (17): DLL4, SLC6A17, CTNNB1, DNAJC5, NEUROG2, SCG2, MBOAT7, CACNA2D2, CASKIN1, PTEN, ARL11, CYP2C8, CHD7, UBE2W, SYT13, UROS, GDPD5
Column: NIHMS1537448-supplement-SI_dataset_2.xlsx-SI_Dataset_S2_MAGMA-neural-gene-Unnamed_417
Caption: of 698 manually curated gene sets with a neural theme (subdivided into eight categories) (**Supplementary Dataset 2**)

Genes (17): UBE2Z, TADA1, EBPL, VCL, TSNAX, PCNX2, FKRP, ACSM6, BAG3, INO80, ADGRG1, BCL11B, NETO1, GAP43, CYP4F3, PTK7, VAC14
Column: NIHMS1537448-supplement-SI_dataset_2.xlsx-SI_Dataset_S2_MAGMA-neural-gene-Unnamed_418
Caption: of 698 manually curated gene sets with a neural theme (subdivided into eight categories) (**Supplementary Dataset 2**)

Genes (17): CCDC88A, PLD5, PTPN6, KPNA3, POMK, RIMS1, PGM2L1, TCTN1, LHX2, UBN2, TAS2R41, C1QTNF4, TCTN3, VDR, PPP1R7, FTO, CHP1
Column: NIHMS1537448-supplement-SI_dataset_2.xlsx-SI_Dataset_S2_MAGMA-neural-gene-Unnamed_419
Caption: of 698 manually curated gene sets with a neural theme (subdivided into eight categories) (**Supplementary Dataset 2**)

Genes (16): B3GALT1, MCPH1, PTPN13, MGAT5B, AOX1, ATP7B, ELMO2, VEGFA, UBTD2, ENAH, VPS39, KL, TBL1XR1, ADIPOR2, PPP1R9B, CSMD1
Column: NIHMS1537448-supplement-SI_dataset_2.xlsx-SI_Dataset_S2_MAGMA-neural-gene-Unnamed_420
Caption: of 698 manually curated gene sets with a neural theme (subdivided into eight categories) (**Supplementary Dataset 2**)

Genes (17): ALG11, ARNT2, KLC2, ELOA2, ANKRD17, CDK5RAP2, TMEM87A, KIF1A, ATAD1, DYNC2H1, PTPRA, ULK2, PLCD4, NTN1, VHL, RMI1, CC2D2B
Column: NIHMS1537448-supplement-SI_dataset_2.xlsx-SI_Dataset_S2_MAGMA-neural-gene-Unnamed_421
Caption: of 698 manually curated gene sets with a neural theme (subdivided into eight categories) (**Supplementary Dataset 2**)

Genes (17): PTPRF, PARD3, NCOA6, EPB42, PALM, CCNJ, IL17D, EIF4H, PPP1R1B, USP28, UTP14C, TCTN2, QKI, TCF4, MDN1, TRPM1, FBXL20
Column: NIHMS1537448-supplement-SI_dataset_2.xlsx-SI_Dataset_S2_MAGMA-neural-gene-Unnamed_422
Caption: of 698 manually curated gene sets with a neural theme (subdivided into eight categories) (**Supplementary Dataset 2**)

Genes (17): BLNK, FUT9, ARID5B, NSD2, ATG5, BMPR2, PRDM8, CRIPTO, SHANK3, PTPRS, NEK5, SH3GL2, SPEF2, CR1L, TMEM62, KMT2C, USP30
Column: NIHMS1537448-supplement-SI_dataset_2.xlsx-SI_Dataset_S2_MAGMA-neural-gene-Unnamed_423
Caption: of 698 manually curated gene sets with a neural theme (subdivided into eight categories) (**Supplementary Dataset 2**)

Genes (17): TECPR2, VASH2, CLOCK, CTNNBIP1, NEK3, PURA, CALM1, CHMP2A, KMT2E, CARNS1, GRHL2, FRMD5, WNT1, FLNA, ACSS1, DNER, DNTT
Column: NIHMS1537448-supplement-SI_dataset_2.xlsx-SI_Dataset_S2_MAGMA-neural-gene-Unnamed_424
Caption: of 698 manually curated gene sets with a neural theme (subdivided into eight categories) (**Supplementary Dataset 2**)

Genes (17): PVALB, VANGL2, WNT5A, CADPS2, CKAP2, PGAP1, VKORC1, FNDC9, DGAT2, NPRL2, ATP6V1H, PTPRJ, TECR, SPAG6, SLC28A2, CFAP74, TLL2
Column: NIHMS1537448-supplement-SI_dataset_2.xlsx-SI_Dataset_S2_MAGMA-neural-gene-Unnamed_425
Caption: of 698 manually curated gene sets with a neural theme (subdivided into eight categories) (**Supplementary Dataset 2**)

Genes (17): CEP290, SCEL, GLIS2, GRIA3, CEP152, SEMA6A, WNT9A, VWA5B2, NCOR1, FOXP2, TM9SF3, SRBD1, TENM3, PEX2, ARPP21, DDX10, CDK5R1
Column: NIHMS1537448-supplement-SI_dataset_2.xlsx-SI_Dataset_S2_MAGMA-neural-gene-Unnamed_426
Caption: of 698 manually curated gene sets with a neural theme (subdivided into eight categories) (**Supplementary Dataset 2**)

Genes (16): NCOR2, CDKL5, PPP1R15B, INSM1, WWC1, IQSEC1, PHF19, STX1B, PCDH10, GPR153, SHC4, FUZ, RAPSN, EML1, WNT9B, LCOR
Column: NIHMS1537448-supplement-SI_dataset_2.xlsx-SI_Dataset_S2_MAGMA-neural-gene-Unnamed_427
Caption: of 698 manually curated gene sets with a neural theme (subdivided into eight categories) (**Supplementary Dataset 2**)

Genes (17): SECISBP2L, ARNT2, GALP, SCUBE1, BTBD9, CNP, WWP2, STXBP5, LCOR, SPTBN4, APOD, KRTAP13-4, HSP90AA1, RB1, TMEM201, XRCC2, THAP4
Column: NIHMS1537448-supplement-SI_dataset_2.xlsx-SI_Dataset_S2_MAGMA-neural-gene-Unnamed_428
Caption: of 698 manually curated gene sets with a neural theme (subdivided into eight categories) (**Supplementary Dataset 2**)

Genes (17): SLC12A6, MOK, DST, ZIC2, TIMP2, KIF21A, RBL1, PTBP2, VWC2L, MAP3K12, SLIT1, COPS2, UCN2, XPO4, NOS2, COL18A1, LYPD1
Column: NIHMS1537448-supplement-SI_dataset_2.xlsx-SI_Dataset_S2_MAGMA-neural-gene-Unnamed_429
Caption: of 698 manually curated gene sets with a neural theme (subdivided into eight categories) (**Supplementary Dataset 2**)

Genes (16): AKT3, XRN1, DLGAP3, GRIN3A, ATP10D, CNTNAP2, RCOR1, RRP12, ZIC3, RBL2, MAP7D1, PKDCC, SCG3, NOS3, OR51E2, TCF4
Column: NIHMS1537448-supplement-SI_dataset_2.xlsx-SI_Dataset_S2_MAGMA-neural-gene-Unnamed_430
Caption: of 698 manually curated gene sets with a neural theme (subdivided into eight categories) (**Supplementary Dataset 2**)

Genes (17): RLN3, NDEL1, TTC9B, TNFAIP2, CACNG8, KCND2, FOXP2, YTHDC1, FAT4, TMED4, PGAM1, MED13L, MYL6, MYO5A, RBP1, CNBP, BCL2L11
Column: NIHMS1537448-supplement-SI_dataset_2.xlsx-SI_Dataset_S2_MAGMA-neural-gene-Unnamed_431
Caption: of 698 manually curated gene sets with a neural theme (subdivided into eight categories) (**Supplementary Dataset 2**)

Paper: PMC6778520 (part 14 of 22)
